Paper: PMC9216729
Source: Rummagene, which extracts columns of genes from supplementary tables. Genes are given as human symbols even where the study used another organism, and not in the table's order.

Column: nihpp-rs1762855v1.nxml--Symbol
Caption: with 104-fold increase, followed by TNF-c (Lymphotoxin beta, LTB), with 32.8-fold change (Fig. 3, **Table 1**)  Differentially expressed genes in MOI 0.1-infected HBMEC cultures at 24 hpiRP11-298I3.3ANKRD36CUSF3SMG1NFKB2ELF3EFNA1EBI3ICAM1C3NFKBIACCL2BIRC3ZC3H12ARELBAC010646.3IL6TNFAIP3TNFAIP2CXCL2TNFSF18CXCL1CXCL3CCL20PTX3LTB
Genes (24): BIRC3 LTB CCL2 ZC3H12A ANKRD36C CXCL1 NFKB2 NFKBIA RELB PTX3 C3 USF3 TNFAIP3 IL6 CCL20 SMG1 EFNA1 TNFAIP2 ELF3 CXCL2 EBI3 TNFSF18 ICAM1 CXCL3
